Paper: PMC9490034
Gene lists read by software from the paper's tables and supplementary files (Rummagene). Names were converted to human gene symbols, whatever the organism studied; row order is not kept.

Column: mmc6.xlsx-Sheet1-Target_gene
Caption: derived from the eRic database. We acquired 24 subtype-related eRNA pairs with prognostic values (**Table S7**)  Table S7. 24 subtype-related eRNA pairs closely related to prognostic value, related to Figure 3
Genes (6): FZD4 GRB7 ERBB2 TCAP KDM2A ANKRD13D

Column: mmc8.xlsx-Sheet1-subtype-related_target_gene
Caption: between three eRNA subtypes. Based on the characteristics of 271 subtype-related target gene expressions (**Table S9**)  Table S9. 271 subtype-related target genes, related to Figure 7
Genes (255): TGFBR2 GIMAP2 FBXO32 MAP3K3 SPIRE2 EPSTI1 KRT16 TMEM52 ASCL2 SPDYE1 CA3 ALDH3B2 JUP NTN1 KCNA3 APBB1IP SPIRE1 TRIP13 GNAL SVIL SDC1 CD99 CALD1 SYNPO RBPMS LMCD1 PPM1K MID2 RHOV CCDC69 C1orf162 CYP3A5 DSCC1 PIP4K2A CAPN8 SGIP1 POU2AF1 MYH10 OSTM1 KIF15 SULF2 KIF18B GREM1 MAP7 KIFC1 IQGAP3 IL6ST GIMAP5 CDCP1 GJC1 RHPN1 DSP CDH17 WFDC1 CLDN3 DNAJC18 VCL ST14 ELMO1 NLRP1 CYTIP LMOD1 SRGN RBM42 PARVA ZNF439 ZNF853 RPS6KA2 CYP2C9 SPDYE5 HIC1 MPZL3 FNBP4 MAPK15 DRD4 NFIC CLIC4 MUC4 PECAM1 HOXB13 GIMAP1 MAL2 SPINK1 B3GNT6 CCN5 MMP28 BTLA SLCO2B1 GXYLT2 VDR SPINK4 PRSS48 RASEF NLGN2 FOXN3 NFIA CYP2W1 LAMA4 CD53 SPDYE6 RASA3 CD6 CD247 CHI3L2 AGAP6 TOX2 SCARF1 IGFBP7 ANKRD36 IGFBP4 GIMAP7 CALML3 ARHGAP39 CELF2 FZD4 SPTBN2 NPSR1 NIBAN3 CDH1 NOTCH2 NFIB PPP1R12B PDZRN3 CNTNAP1 NRARP LIX1L SPINT1 PRMT5 DEPDC1 TOP2A FYN PABPC1L PAPLN SACK1H GOLT1A RGS9 F2RL3 PPP1R16A GIMAP4 STON1 RCSD1 CD79B ZBTB4 FGF19 GRB7 PRSS3 ANKRD36B RNF208 BBOX1 KRT23 MYH11 TIMP3 ZNF83 PHLDA3 SORBS1 EBI3 IGF2BP1 PDE10A SGTB CAPRIN2 TSHZ2 PDGFRA DOCK4 ESRP2 ZNF577 LPP FOXF1 FGF2 CRISPLD2 ZMAT1 TTLL12 ZBTB20 PKIG LLGL2 GIMAP6 NXN SLC39A4 TWSG1 CSF1 PDE4B ERBB2 CPM ZNF789 TUBB6 GIMAP8 CLDN4 PKD2 OLFM2 KIT HOPX MLXIPL GKN2 APOLD1 TMEM184A LUC7L3 POU5F1 LEPR BUB1 HMGA1 PRSS23 RECQL4 ZBTB7B TPRN ALOX5 FGD5 ARID5B MAPK10 BMP8A CKS1B SH3BP5 ENTPD1 EVPL ATP6V1C2 ARRDC5 CYBB MYB GAS6 OSMR KRT15 TMEM45B ATP1B2 BMERB1 TMEM141 CD96 JPH2 CCNL2 KRT19 ALS2CL ITPKB ENTPD2 AOAH FAM180A CSRP1 TPX2 FBXL6 RARRES2 LDB3 FAM177B RHOH PRDM1 HEYL ZNF117 JAK3 REEP1 SPDYE2 SPARCL1 KRTAP5-1 BUB1B ZNF750 TRIM31 AKR7L ECT2 NUSAP1 SLC15A3 GABBR1
